Gene lists read by software from the paper's tables and supplementary files (Rummagene). Names were converted to human gene symbols, whatever the organism studied; row order is not kept.

Genes (10): SCN9A, CD86, RASGRF1, RAB5A, FMR1, CHEK1, SYNPR, DDX3X, PIWIL1, EIF4E
Column: 13048_2023_Article_1157.nxml--Name
Caption: hub genes, PPI network analysis was performed to identify the genes listed in Table **2**  Hub genes of hsa-miR-675-3p involved in PPIsFMR1CD86DDX3XEIF4ECHEK1RAB5APIWIL1RASGRF1SCN9ASYNPR

Paper: PMC10182643
